Source: Rummagene, which extracts columns of genes from supplementary tables. Genes are given as human symbols even where the study used another organism, and not in the table's order.

Genes (138): EIF2AK3 AKT2 DFFB PIDD1 BIRC5 KRAS TUBA1B CASP2 SEPTIN4 NTRK1 ENDOG FADD LMNA GADD45A TUBA3E PARP4 TNFRSF10B ACTG1 FOS GZMB TUBA3C PIK3R2 PIK3R3 BBC3 BAD MAPK9 DAXX AKT1 TP53 MAPK1 XIAP EIF2S1 PTPN13 HRK PARP2 DFFA PARP1 PIK3CB TRAF2 BAX BAK1 TUBA4A IKBKB MAPK8 CTSF RAF1 CTSS GADD45G HTRA2 BIRC3 HRAS PARP3 PMAIP1 CASP10 BIRC2 DIABLO TNFRSF10D BCL2 ACTB MAPK3 RELA ERN1 CTSH TNFRSF10A MCL1 BCL2L11 CTSO TUBA1C AIFM1 TNFRSF1A AKT3 DDIT3 ITPR1 CSF2RB CTSK BID TUBA3D TNFSF10 ATM GADD45B CASP9 MAP3K5 NFKBIA JUN ATF4 CASP3 NFKB1 CASP12 CAPN2 FAS CFLAR CASP8 CTSC MAPK10 CHUK CTSV IL3 TUBAL3 PIK3R1 SPTAN1 CYCS NRAS TUBA8 DAB2IP BCL2A1 MAP3K14 TRAF1 PIK3CD IKBKG TRADD MAP2K1 TNF LMNB2 RIPK1 TNFRSF10C IL3RA TP53AIP1 ITPR2 CAPN1 LMNB1 CTSD CTSW CTSL PDPK1 CTSB APAF1 TUBA1A BCL2L1 PIK3CA CASP7 SPTA1 MAP2K2 CTSZ ITPR3 NGF FASLG CASP6 PRF1
Column: Supp_Table3.xlsm-WNT-Unnamed_3
Caption: apoptosis signaling pathways (Fig. 7). Gene expression data of those genes are listed in **Supplementary Table S3**  Supplemental data

Genes (146): NFATC3 NLK PLCB2 TCF7L2 WIF1 CSNK2A3 SFRP4 NKD1 WNT9B FBXW11 TBL1XR1 MMP7 JUN CHD8 SERPINF1 FZD6 SMAD3 TCF7 WNT11 FOSL1 FZD5 NKD2 APC2 GPC4 CSNK2A2 PPARD TBL1Y SIAH1 CTBP2 CAMK2G CTNNBIP1 LRP6 NOTUM MAPK8 GSK3B PRKACA SFRP5 SOX17 RUVBL1 PRKCG PORCN DKK1 CER1 RAC2 TPTEP2-CSNK1E NFATC4 FZD3 CXXC4 RAC1 DKK2 MAPK9 CSNK2A1 APC SFRP2 PLCB4 WNT5A CREBBP PRICKLE1 CAMK2D ROCK2 PPP3CA MAPK10 MYC CSNK1A1 FZD1 FZD2 RHOA WNT10B CCN4 MAP3K7 FZD7 NFATC1 SKP1 SFRP1 DVL2 AXIN1 BAMBI CTBP1 TBL1X CAMK2A LRP5 CCND2 LEF1 DVL3 WNT8A CCND3 TCF7L1 WNT9A WNT8B PSEN1 PPP3R1 PRICKLE2 PPP3R2 WNT7A EP300 WNT2 DAAM2 RBX1 PRICKLE3 BTRC WNT2B PPP3CB SMAD4 FZD4 DKK4 PRKACB WNT5B VANGL2 FRAT2 CTNNB1 FZD10 FRAT1 RAC3 WNT3 TP53 INVS DAAM1 DVL1 CSNK2B CAMK2B PPP3CC CSNK1A1L PRKACG AXIN2 CACYBP CCND1 WNT4 PLCB3 NFATC2 WNT1 WNT7B WNT6 FZD9 WNT16 WNT10A VANGL1 PRICKLE4 PRKCA CUL1 PRKCB FZD8 PLCB1 CSNK1E WNT3A SOST SENP2
Column: Supp_Table3.xlsm-apoptosis-Unnamed_3
Caption: apoptosis signaling pathways (Fig. 7). Gene expression data of those genes are listed in **Supplementary Table S3**  Supplemental data

Paper: PMC6038055
